Source: Rummagene, which extracts columns of genes from supplementary tables. Genes are given as human symbols even where the study used another organism, and not in the table's order.

Genes (7): BMP1 CCDC80 HBA2 HBB IGFBP4 LOX SLC25A3
Column: 41370_2024_Article_721.nxml-Table_2-Gene

Genes (5): ANGPTL7 ART3 BSG LRRN1 RAB6A
Column: 41370_2024_Article_721.nxml-Table_3-Gene

Genes (10): ADAR CCDC80 CP GUCA2A HBA2 HBB HBD IGFBP4 LARS1 LOX
Column: 41370_2024_721_MOESM1_ESM.docx-3-Gene

Paper: PMC12234346
